Source: Rummagene, which extracts columns of genes from supplementary tables. Genes are given as human symbols even where the study used another organism, and not in the table's order.

Genes (8): USP32, UGGT1, UBTF, UNC5C, UNC13C, USP25, UBE3C, ULK4
Column: ab-22-0432-Supplementary-Table-9.pdf-53-UBE3C
Caption: for BD (Fst>0.24, θπ<0.35), ZK (Fst>0.15, θπ<0.50), GY (Fst>0.14, θπ<0.54), and OL (Fst>0.16, θπ<0.49) (**Supplementary Table S9**)

Genes (17): WWOX, WWC2, WDR44, VPS8, WDTC1, UVRAG, VGLL4, WDR43, WDR93, WHAMM, VRK2, WDR45B, VAV3, WRNIP1, VPS13A, WAPL, VAV1
Column: ab-22-0432-Supplementary-Table-9.pdf-54-USP32
Caption: for BD (Fst>0.24, θπ<0.35), ZK (Fst>0.15, θπ<0.50), GY (Fst>0.14, θπ<0.54), and OL (Fst>0.16, θπ<0.49) (**Supplementary Table S9**)

Genes (16): YWHAB, ZBTB20, ZBTB41, ZNF654, ZBTB7C, ZNF280D, ZMAT1, ZNF697, WWOX, ZBTB16, YWHAQ, ZAN, ZNF469, ZNF804B, ZNF585B, ZNF484
Column: ab-22-0432-Supplementary-Table-9.pdf-55-WWOX
Caption: for BD (Fst>0.24, θπ<0.35), ZK (Fst>0.15, θπ<0.50), GY (Fst>0.14, θπ<0.54), and OL (Fst>0.16, θπ<0.49) (**Supplementary Table S9**)

Genes (15): ZNF514, ZRANB3, ZEB2, ZRANB2, ZNF41, XKR6, ZNF175, ZFC3H1, WWC2, WHAMM, ZHX1, WDTC1, ZFAT, ZNF689, ZFP37
Column: ab-22-0432-Supplementary-Table-9.pdf-74-Unnamed_3
Caption: for BD (Fst>0.24, θπ<0.35), ZK (Fst>0.15, θπ<0.50), GY (Fst>0.14, θπ<0.54), and OL (Fst>0.16, θπ<0.49) (**Supplementary Table S9**)

Genes (9): ABTB2, ADGRL3, ADGRA3, ACOD1, ADGRV1, ADARB2, ABL1, ACOXL, A2ML1
Column: ab-22-0432-Supplementary-Table-9.pdf-74-Unnamed_10
Caption: for BD (Fst>0.24, θπ<0.35), ZK (Fst>0.15, θπ<0.50), GY (Fst>0.14, θπ<0.54), and OL (Fst>0.16, θπ<0.49) (**Supplementary Table S9**)

Genes (7): UTS2B, VSIG4, WARS2, USP25, VDAC1, WDR75, VCPKMT
Column: ab-22-0432-Supplementary-Table-9.pdf-75-WDTC1
Caption: for BD (Fst>0.24, θπ<0.35), ZK (Fst>0.15, θπ<0.50), GY (Fst>0.14, θπ<0.54), and OL (Fst>0.16, θπ<0.49) (**Supplementary Table S9**)

Genes (12): ALDH8A1, ALCAM, ANKRD29, ALDH1A1, AKAP9, ALPK1, AHNAK, AHI1, ADRA2C, AGBL1, AKAP13, AMPH
Column: ab-22-0432-Supplementary-Table-9.pdf-75-ADRA2C
Caption: for BD (Fst>0.24, θπ<0.35), ZK (Fst>0.15, θπ<0.50), GY (Fst>0.14, θπ<0.54), and OL (Fst>0.16, θπ<0.49) (**Supplementary Table S9**)

Genes (10): UNC93B1, UNC5C, UIMC1, UCHL3, ULK4, USP14, USP10, UNC5D, UPK1B, UNC5A
Column: ab-22-0432-Supplementary-Table-9.pdf-76-USP14
Caption: for BD (Fst>0.24, θπ<0.35), ZK (Fst>0.15, θπ<0.50), GY (Fst>0.14, θπ<0.54), and OL (Fst>0.16, θπ<0.49) (**Supplementary Table S9**)

Genes (11): ARHGAP11A, ANTXR2, AOAH, ANKRD6, ANKS1B, ANKRD29, ARFGEF1, APH1B, ARFGEF2, ARAP2, ARFIP1
Column: ab-22-0432-Supplementary-Table-9.pdf-76-ANKRD29
Caption: for BD (Fst>0.24, θπ<0.35), ZK (Fst>0.15, θπ<0.50), GY (Fst>0.14, θπ<0.54), and OL (Fst>0.16, θπ<0.49) (**Supplementary Table S9**)

Genes (6): UCHL3, UBE3C, UACA, TUSC3, TTK, TULP4
Column: ab-22-0432-Supplementary-Table-9.pdf-77-UCHL3
Caption: for BD (Fst>0.24, θπ<0.35), ZK (Fst>0.15, θπ<0.50), GY (Fst>0.14, θπ<0.54), and OL (Fst>0.16, θπ<0.49) (**Supplementary Table S9**)

Genes (7): ARHGAP31, ARHGAP26, ARHGEF37, ARHGEF28, ARHGAP44, ARHGEF11, ARHGEF4
Column: ab-22-0432-Supplementary-Table-9.pdf-77-ARHGAP11A_L
Caption: for BD (Fst>0.24, θπ<0.35), ZK (Fst>0.15, θπ<0.50), GY (Fst>0.14, θπ<0.54), and OL (Fst>0.16, θπ<0.49) (**Supplementary Table S9**)

Genes (13): TSHZ2, TNMD, TTC21B, TNFAIP8, TRIO, TNS4, SKIC3, TNFSF11, TMTC2, TTC13, TOGARAM2, TREH, TPMT
Column: ab-22-0432-Supplementary-Table-9.pdf-78-TTC37
Caption: for BD (Fst>0.24, θπ<0.35), ZK (Fst>0.15, θπ<0.50), GY (Fst>0.14, θπ<0.54), and OL (Fst>0.16, θπ<0.49) (**Supplementary Table S9**)

Genes (10): ARPP19, ARL6, ARID1B, ASTN2, ASPRV1, ARRB1, ASTN1, ARMC2, ARHGEF40, ARHGEF4
Column: ab-22-0432-Supplementary-Table-9.pdf-78-ARHGEF4
Caption: for BD (Fst>0.24, θπ<0.35), ZK (Fst>0.15, θπ<0.50), GY (Fst>0.14, θπ<0.54), and OL (Fst>0.16, θπ<0.49) (**Supplementary Table S9**)

Genes (13): TMEM131L, TMEM74, TMEM132D, FAABTP, TMEM108, TMTC2, TMTC1, TMPRSS4, TMEM127, TMEM181, TMEM244, TMEM131, TMC5
Column: ab-22-0432-Supplementary-Table-9.pdf-79-TMTC2
Caption: for BD (Fst>0.24, θπ<0.35), ZK (Fst>0.15, θπ<0.50), GY (Fst>0.14, θπ<0.54), and OL (Fst>0.16, θπ<0.49) (**Supplementary Table S9**)

Genes (11): B4GALT4, ATRNL1, ATP11C, ATP10B, ATAD2, BACH2, BAIAP2L1, ATP12A, ATXN7L1, ASTN2, ATRX
Column: ab-22-0432-Supplementary-Table-9.pdf-79-ASTN2
Caption: for BD (Fst>0.24, θπ<0.35), ZK (Fst>0.15, θπ<0.50), GY (Fst>0.14, θπ<0.54), and OL (Fst>0.16, θπ<0.49) (**Supplementary Table S9**)

Genes (13): TFCP2L1, TINAG, SPMIP9, THAP2, TM9SF3, TIAM1, TENM4, TENT5C, TLN2, THSD4, TLR2, TF, TEX11
Column: ab-22-0432-Supplementary-Table-9.pdf-80-TM9SF3
Caption: for BD (Fst>0.24, θπ<0.35), ZK (Fst>0.15, θπ<0.50), GY (Fst>0.14, θπ<0.54), and OL (Fst>0.16, θπ<0.49) (**Supplementary Table S9**)

Genes (6): TBX1, TBC1D12, TENM4, TENM1, SYT1, SYTL3
Column: ab-22-0432-Supplementary-Table-9.pdf-81-TENM4
Caption: for BD (Fst>0.24, θπ<0.35), ZK (Fst>0.15, θπ<0.50), GY (Fst>0.14, θπ<0.54), and OL (Fst>0.16, θπ<0.49) (**Supplementary Table S9**)

Genes (11): CCDC102B, CDC25A, CCSER1, CCL26, CCDC92B, CCPG1, CASK, CBLIF, CCDC112, CCDC62, CCDC177
Column: ab-22-0432-Supplementary-Table-9.pdf-81-CAMTA2_INCA
Caption: for BD (Fst>0.24, θπ<0.35), ZK (Fst>0.15, θπ<0.50), GY (Fst>0.14, θπ<0.54), and OL (Fst>0.16, θπ<0.49) (**Supplementary Table S9**)

Genes (14): SUGCT, STS, ST7, STPG1, STXBP1, STXBP5, SV2A, STARD13, SUMF1, STARD3NL, STAU2, SULT1E1, SUCLG2, SUCNR1
Column: ab-22-0432-Supplementary-Table-9.pdf-82-SYT1
Caption: for BD (Fst>0.24, θπ<0.35), ZK (Fst>0.15, θπ<0.50), GY (Fst>0.14, θπ<0.54), and OL (Fst>0.16, θπ<0.49) (**Supplementary Table S9**)

Genes (9): CEP78, CEP83, CEP112, CDC40, CEP128, CFAP20DC, CDH17, CDH4, CDC42SE2
Column: ab-22-0432-Supplementary-Table-9.pdf-82-CDC37_LOC10
Caption: for BD (Fst>0.24, θπ<0.35), ZK (Fst>0.15, θπ<0.50), GY (Fst>0.14, θπ<0.54), and OL (Fst>0.16, θπ<0.49) (**Supplementary Table S9**)

Genes (9): SRBD1, ST7, SPTLC3, SPTLC1, SRD5A3, SPOCK1, SPIN1, SOS2, SPESP1
Column: ab-22-0432-Supplementary-Table-9.pdf-83-ST7
Caption: for BD (Fst>0.24, θπ<0.35), ZK (Fst>0.15, θπ<0.50), GY (Fst>0.14, θπ<0.54), and OL (Fst>0.16, θπ<0.49) (**Supplementary Table S9**)

Genes (14): CLPX, CHN2, CLDN12, CFAP44, CITED2, CFAP221, CHL1, CGA, CLUH, CLNS1A, CMTM4, CNBD1, CHRNA6, CLN8
Column: ab-22-0432-Supplementary-Table-9.pdf-83-CFAP221
Caption: for BD (Fst>0.24, θπ<0.35), ZK (Fst>0.15, θπ<0.50), GY (Fst>0.14, θπ<0.54), and OL (Fst>0.16, θπ<0.49) (**Supplementary Table S9**)

Genes (10): SMAD4, SMCO4, SNTG2, SNRNP200, SMAD2, SNRK, SNX13, SMAD1, SOCS2, SOS2
Column: ab-22-0432-Supplementary-Table-9.pdf-84-SOS2
Caption: for BD (Fst>0.24, θπ<0.35), ZK (Fst>0.15, θπ<0.50), GY (Fst>0.14, θπ<0.54), and OL (Fst>0.16, θπ<0.49) (**Supplementary Table S9**)

Genes (12): CREB3L2, CREB5, CPQ, CNOT6, CPM, CPLANE1, CNMD, CRISP1, CNTN4, COL13A1, CNTNAP2, CNBD1
Column: ab-22-0432-Supplementary-Table-9.pdf-84-CNBD1
Caption: for BD (Fst>0.24, θπ<0.35), ZK (Fst>0.15, θπ<0.50), GY (Fst>0.14, θπ<0.54), and OL (Fst>0.16, θπ<0.49) (**Supplementary Table S9**)

Genes (13): SLTM, SLITRK6, SLIT2, SLC35F2, SLC44A1, SLC4A7, SLC44A2, SLC24A3, SLC38A2, SLC4A10, SLC19A1, SLC38A9, SLC45A3
Column: ab-22-0432-Supplementary-Table-9.pdf-85-SMAD1
Caption: for BD (Fst>0.24, θπ<0.35), ZK (Fst>0.15, θπ<0.50), GY (Fst>0.14, θπ<0.54), and OL (Fst>0.16, θπ<0.49) (**Supplementary Table S9**)

Genes (14): CSNK1A1, CTNNA3, CYGB, CSNK1D, CSMD1, CSNK1G1, CWC27, CTSC, CTNNA2, CXCR4, CWH43, CRY1, CTTNBP2NL, DACH1
Column: ab-22-0432-Supplementary-Table-9.pdf-85-CRISP1
Caption: for BD (Fst>0.24, θπ<0.35), ZK (Fst>0.15, θπ<0.50), GY (Fst>0.14, θπ<0.54), and OL (Fst>0.16, θπ<0.49) (**Supplementary Table S9**)

Genes (15): SGCG, SGIP1, SBF2, SCUBE1, SALL1, SGPP2, SHOC1, SGCD, SCAI, SH3TC1, SGK1, SH2D7, SEMA6D, SCN5A, SAMM50
Column: ab-22-0432-Supplementary-Table-9.pdf-86-SHOC1
Caption: for BD (Fst>0.24, θπ<0.35), ZK (Fst>0.15, θπ<0.50), GY (Fst>0.14, θπ<0.54), and OL (Fst>0.16, θπ<0.49) (**Supplementary Table S9**)

Genes (11): DDR2, DHX15, DGKH, DKK3, DENND2C, DEF8, DGKB, DECR1, DACH1, DIP2C, DCTN6
Column: ab-22-0432-Supplementary-Table-9.pdf-86-DACH1
Caption: for BD (Fst>0.24, θπ<0.35), ZK (Fst>0.15, θπ<0.50), GY (Fst>0.14, θπ<0.54), and OL (Fst>0.16, θπ<0.49) (**Supplementary Table S9**)

Genes (6): DLG2, DNAH9, DNAH14, DKK3, DMXL2, DNAH11
Column: ab-22-0432-Supplementary-Table-9.pdf-87-DKK3
Caption: for BD (Fst>0.24, θπ<0.35), ZK (Fst>0.15, θπ<0.50), GY (Fst>0.14, θπ<0.54), and OL (Fst>0.16, θπ<0.49) (**Supplementary Table S9**)

Genes (9): RHAG, RIPPLY1, RNF111, RIMS1, RGS8, RFX7, RNF17, RNGTT, RFX3
Column: ab-22-0432-Supplementary-Table-9.pdf-88-RNGTT
Caption: for BD (Fst>0.24, θπ<0.35), ZK (Fst>0.15, θπ<0.50), GY (Fst>0.14, θπ<0.54), and OL (Fst>0.16, θπ<0.49) (**Supplementary Table S9**)

Genes (12): DNAJB8, DOCK3, DTNA, DPY19L1, DOCK1, DPF3, DPP10, EEFSEC, EDA, DNAI3, DUSP5, DSCAML1
Column: ab-22-0432-Supplementary-Table-9.pdf-88-DNAI3
Caption: for BD (Fst>0.24, θπ<0.35), ZK (Fst>0.15, θπ<0.50), GY (Fst>0.14, θπ<0.54), and OL (Fst>0.16, θπ<0.49) (**Supplementary Table S9**)

Genes (13): RBFOX1, RAB6B, RAB8B, RBMS3, RDH13, REV1, REC114, RBM19, RARS2, RASGEF1B, RARB, RAD54B, RELCH
Column: ab-22-0432-Supplementary-Table-9.pdf-89-REV1
Caption: for BD (Fst>0.24, θπ<0.35), ZK (Fst>0.15, θπ<0.50), GY (Fst>0.14, θπ<0.54), and OL (Fst>0.16, θπ<0.49) (**Supplementary Table S9**)

Genes (9): ENAM, ELFN1, ELOVL4, EIF2AK3, EEPD1, ELF1, EIF4ENIF1, EFNA5, EGFLAM
Column: ab-22-0432-Supplementary-Table-9.pdf-89-EEPD1
Caption: for BD (Fst>0.24, θπ<0.35), ZK (Fst>0.15, θπ<0.50), GY (Fst>0.14, θπ<0.54), and OL (Fst>0.16, θπ<0.49) (**Supplementary Table S9**)

Genes (7): EPHA6, EPS15L1, EPS8L3, EPHA5, ENOX1, EPHX1, EPHA3
Column: ab-22-0432-Supplementary-Table-9.pdf-90-ENOX1
Caption: for BD (Fst>0.24, θπ<0.35), ZK (Fst>0.15, θπ<0.50), GY (Fst>0.14, θπ<0.54), and OL (Fst>0.16, θπ<0.49) (**Supplementary Table S9**)

Genes (11): FBXL17, EXT1, EXD3, FARP2, EXOC1L, F5, FBLIM1, FAM240B, EYA4, ATOSA, EVI5
Column: ab-22-0432-Supplementary-Table-9.pdf-91-ESS2_GSC2_TS
Caption: for BD (Fst>0.24, θπ<0.35), ZK (Fst>0.15, θπ<0.50), GY (Fst>0.14, θπ<0.54), and OL (Fst>0.16, θπ<0.49) (**Supplementary Table S9**)

Genes (12): PRDM4, PPP3CC, PPP2R2B, PPARGC1B, PPEF1, PPFIA2, PPM1H, PPP3CA, PPA2, PPIL4, PPP4R2, PRDM5
Column: ab-22-0432-Supplementary-Table-9.pdf-92-PRKACB
Caption: for BD (Fst>0.24, θπ<0.35), ZK (Fst>0.15, θπ<0.50), GY (Fst>0.14, θπ<0.54), and OL (Fst>0.16, θπ<0.49) (**Supplementary Table S9**)

Genes (13): FCRL3, FIG4, FKBP8, FBXO33, FGF16, FOXP2, FGF5, FOXP1, FRK, FSIP1, FOXN3, FSTL5, FGFR1OP2
Column: ab-22-0432-Supplementary-Table-9.pdf-92-FBXL17
Caption: for BD (Fst>0.24, θπ<0.35), ZK (Fst>0.15, θπ<0.50), GY (Fst>0.14, θπ<0.54), and OL (Fst>0.16, θπ<0.49) (**Supplementary Table S9**)

Genes (6): FSTL5, GABBR2, DRC4, GALNT2, GABRA3, FUT8
Column: ab-22-0432-Supplementary-Table-9.pdf-93-FSTL5
Caption: for BD (Fst>0.24, θπ<0.35), ZK (Fst>0.15, θπ<0.50), GY (Fst>0.14, θπ<0.54), and OL (Fst>0.16, θπ<0.49) (**Supplementary Table S9**)

Genes (9): PGM5, PHEX, PDS5B, PDK3, PHC1, PDE8B, PELI2, PELI1, PDGFD
Column: ab-22-0432-Supplementary-Table-9.pdf-94-PHEX
Caption: for BD (Fst>0.24, θπ<0.35), ZK (Fst>0.15, θπ<0.50), GY (Fst>0.14, θπ<0.54), and OL (Fst>0.16, θπ<0.49) (**Supplementary Table S9**)

Genes (8): GDF6, GATA2, GDE1, GMCL1, GNAQ, GFRA1, GLDN, GGACT
Column: ab-22-0432-Supplementary-Table-9.pdf-94-GAS8_LOC101
Caption: for BD (Fst>0.24, θπ<0.35), ZK (Fst>0.15, θπ<0.50), GY (Fst>0.14, θπ<0.54), and OL (Fst>0.16, θπ<0.49) (**Supplementary Table S9**)

Genes (11): GPR176, GRIN3A, GPC6, GRIN2A, GPC5, GPSM2, GRAMD1B, GPR137C, GPHN, GPR26, GPR39
Column: ab-22-0432-Supplementary-Table-9.pdf-95-GNAQ
Caption: for BD (Fst>0.24, θπ<0.35), ZK (Fst>0.15, θπ<0.50), GY (Fst>0.14, θπ<0.54), and OL (Fst>0.16, θπ<0.49) (**Supplementary Table S9**)

Genes (11): GRM8, GUCA1C, GRM7, GRM5, GSG1L, GUCY2F, HCFC2, HBS1L, HAL, GRIP2, GRIN3A
Column: ab-22-0432-Supplementary-Table-9.pdf-96-GRIN3A
Caption: for BD (Fst>0.24, θπ<0.35), ZK (Fst>0.15, θπ<0.50), GY (Fst>0.14, θπ<0.54), and OL (Fst>0.16, θπ<0.49) (**Supplementary Table S9**)

Genes (6): HLF, HECW2, HDAC9, HMCN1, HERC1, HIPK2
Column: ab-22-0432-Supplementary-Table-9.pdf-97-HDAC9
Caption: for BD (Fst>0.24, θπ<0.35), ZK (Fst>0.15, θπ<0.50), GY (Fst>0.14, θπ<0.54), and OL (Fst>0.16, θπ<0.49) (**Supplementary Table S9**)

Genes (15): NKAIN2, NDUFS4, NLK, NEK10, NEUROD4, NECTIN4, NEXMIF, NEO1, NEURL3, NLGN1, NMU, NHS, NEU2, NMNAT2, NME7
Column: ab-22-0432-Supplementary-Table-9.pdf-98-NMU
Caption: for BD (Fst>0.24, θπ<0.35), ZK (Fst>0.15, θπ<0.50), GY (Fst>0.14, θπ<0.54), and OL (Fst>0.16, θπ<0.49) (**Supplementary Table S9**)

Genes (13): IDE, HPCAL1, HPSE2, HMCN1, HPGD, HSD17B7, IER5L, ICE2, HSD3B1, HNF4G, IL17REL, HUNK, HRH2
Column: ab-22-0432-Supplementary-Table-9.pdf-98-HMCN1
Caption: for BD (Fst>0.24, θπ<0.35), ZK (Fst>0.15, θπ<0.50), GY (Fst>0.14, θπ<0.54), and OL (Fst>0.16, θπ<0.49) (**Supplementary Table S9**)

Genes (9): IQGAP2, IQGAP1, IRF8, IP6K2, IPCEF1, IPO11, IMPG1, INSL6, IMMP2L
Column: ab-22-0432-Supplementary-Table-9.pdf-99-ILRUN
Caption: for BD (Fst>0.24, θπ<0.35), ZK (Fst>0.15, θπ<0.50), GY (Fst>0.14, θπ<0.54), and OL (Fst>0.16, θπ<0.49) (**Supplementary Table S9**)

Genes (9): MSRA, MTMR1, MXD1, MSN, MUC20, MYO16, MSRB3, MRTFA, MVB12B
Column: ab-22-0432-Supplementary-Table-9.pdf-100-MYO16
Caption: for BD (Fst>0.24, θπ<0.35), ZK (Fst>0.15, θπ<0.50), GY (Fst>0.14, θπ<0.54), and OL (Fst>0.16, θπ<0.49) (**Supplementary Table S9**)

Genes (7): ITIH1, JAZF1, JAKMIP2, JCAD, ITGA2, ITIH3, JAK2
Column: ab-22-0432-Supplementary-Table-9.pdf-100-ITGA2
Caption: for BD (Fst>0.24, θπ<0.35), ZK (Fst>0.15, θπ<0.50), GY (Fst>0.14, θπ<0.54), and OL (Fst>0.16, θπ<0.49) (**Supplementary Table S9**)

Genes (8): MLLT3, MOB2, MIPOL1, MINDY2, MITF, MORC2, MMUT, MRPL30
Column: ab-22-0432-Supplementary-Table-9.pdf-101-MRTFA
Caption: for BD (Fst>0.24, θπ<0.35), ZK (Fst>0.15, θπ<0.50), GY (Fst>0.14, θπ<0.54), and OL (Fst>0.16, θπ<0.49) (**Supplementary Table S9**)

Genes (11): KCNIP4, KCNMB2, JCAD, KCND3, KCNMA1, KANK1, KCNC2, KCNMB3, KATNIP, KCNF1, KCNK9
Column: ab-22-0432-Supplementary-Table-9.pdf-101-JCAD
Caption: for BD (Fst>0.24, θπ<0.35), ZK (Fst>0.15, θπ<0.50), GY (Fst>0.14, θπ<0.54), and OL (Fst>0.16, θπ<0.49) (**Supplementary Table S9**)

Genes (7): MICAL2, MID1, MFNG, MFHAS1, MIB1, MGAT4C, MINDY2
Column: ab-22-0432-Supplementary-Table-9.pdf-102-MINDY2
Caption: for BD (Fst>0.24, θπ<0.35), ZK (Fst>0.15, θπ<0.50), GY (Fst>0.14, θπ<0.54), and OL (Fst>0.16, θπ<0.49) (**Supplementary Table S9**)

Genes (5): KCTD3, KCNN3, KCNQ5, KCNQ3, KCNV1
Column: ab-22-0432-Supplementary-Table-9.pdf-102-KCNMB3
Caption: for BD (Fst>0.24, θπ<0.35), ZK (Fst>0.15, θπ<0.50), GY (Fst>0.14, θπ<0.54), and OL (Fst>0.16, θπ<0.49) (**Supplementary Table S9**)

Genes (10): KIF16B, LAMA2, KIAA1217, KMT2C, BLTP1, KIF4A, KLC1, KHDRBS2, KRT39, KLF2
Column: ab-22-0432-Supplementary-Table-9.pdf-103-KCTD3_USH2A
Caption: for BD (Fst>0.24, θπ<0.35), ZK (Fst>0.15, θπ<0.50), GY (Fst>0.14, θπ<0.54), and OL (Fst>0.16, θπ<0.49) (**Supplementary Table S9**)

Genes (8): LARGE1, LMNTD1, LMTK2, LAMA3, CIMAP2, LIPC, LARP1, LCA5L
Column: ab-22-0432-Supplementary-Table-9.pdf-104-LAMA3
Caption: for BD (Fst>0.24, θπ<0.35), ZK (Fst>0.15, θπ<0.50), GY (Fst>0.14, θπ<0.54), and OL (Fst>0.16, θπ<0.49) (**Supplementary Table S9**)

Genes (8): LRP1B, LTA4H, LUZP1, LRP12, LUZP2, LYG1, LYG2, LRP6
Column: ab-22-0432-Supplementary-Table-9.pdf-111-LRIG1_SLC25A
Caption: for BD (Fst>0.24, θπ<0.35), ZK (Fst>0.15, θπ<0.50), GY (Fst>0.14, θπ<0.54), and OL (Fst>0.16, θπ<0.49) (**Supplementary Table S9**)

Genes (9): LIPK, KPNA5, LMX1A, LHFPL2, KMT2C, LIMS2, LEMD3, KLHL2, KRT80
Column: ab-22-0432-Supplementary-Table-9.pdf-112-LOC101102047
Caption: for BD (Fst>0.24, θπ<0.35), ZK (Fst>0.15, θπ<0.50), GY (Fst>0.14, θπ<0.54), and OL (Fst>0.16, θπ<0.49) (**Supplementary Table S9**)

Genes (8): MAN1A1, LYZL4, MACROD2, LYST, MAN2A1, MAP3K5, MAGI2, MAB21L3
Column: ab-22-0432-Supplementary-Table-9.pdf-112-LYG2_MRPL30
Caption: for BD (Fst>0.24, θπ<0.35), ZK (Fst>0.15, θπ<0.50), GY (Fst>0.14, θπ<0.54), and OL (Fst>0.16, θπ<0.49) (**Supplementary Table S9**)

Genes (11): KIAA0825, KCNN3, KCNU1, KIF26B, BLTP1, KDM4C, KIAA1958, KIF19, KIAA1217, KCNQ5, KIRREL1
Column: ab-22-0432-Supplementary-Table-9.pdf-113-KIRREL1
Caption: for BD (Fst>0.24, θπ<0.35), ZK (Fst>0.15, θπ<0.50), GY (Fst>0.14, θπ<0.54), and OL (Fst>0.16, θπ<0.49) (**Supplementary Table S9**)

Genes (12): MDGA2, MED9, MED17, MCAT, MDM4, MBOAT1, MAPK1, MED27, MBD1, MAP4K5, MBNL3, ME1
Column: ab-22-0432-Supplementary-Table-9.pdf-113-MAP4K5
Caption: for BD (Fst>0.24, θπ<0.35), ZK (Fst>0.15, θπ<0.50), GY (Fst>0.14, θπ<0.54), and OL (Fst>0.16, θπ<0.49) (**Supplementary Table S9**)

Genes (7): KCNH1, KCNMA1, KCNIP3, KCNJ6, KCNN3, KCNIP4, KCNMB2
Column: ab-22-0432-Supplementary-Table-9.pdf-114-KCNN3
Caption: for BD (Fst>0.24, θπ<0.35), ZK (Fst>0.15, θπ<0.50), GY (Fst>0.14, θπ<0.54), and OL (Fst>0.16, θπ<0.49) (**Supplementary Table S9**)

Genes (9): MITF, MFHAS1, MEDAG, MIPOL1, MEGF10, MEGF11, MICAL2, MGAM, MEGF6
Column: ab-22-0432-Supplementary-Table-9.pdf-114-MED9_PEMT_R
Caption: for BD (Fst>0.24, θπ<0.35), ZK (Fst>0.15, θπ<0.50), GY (Fst>0.14, θπ<0.54), and OL (Fst>0.16, θπ<0.49) (**Supplementary Table S9**)

Genes (9): JDP2, KRT38, JAK2, JPH3, KBTBD12, KCNE4, KANSL1L, KANSL3, KCNC2
Column: ab-22-0432-Supplementary-Table-9.pdf-115-KCNE4
Caption: for BD (Fst>0.24, θπ<0.35), ZK (Fst>0.15, θπ<0.50), GY (Fst>0.14, θπ<0.54), and OL (Fst>0.16, θπ<0.49) (**Supplementary Table S9**)

Genes (10): MON2, MKNK1, MITF, MTOR, MPP7, MMRN1, MROH2B, MMP7, MMP28, MRPL30
Column: ab-22-0432-Supplementary-Table-9.pdf-115-MITF
Caption: for BD (Fst>0.24, θπ<0.35), ZK (Fst>0.15, θπ<0.50), GY (Fst>0.14, θπ<0.54), and OL (Fst>0.16, θπ<0.49) (**Supplementary Table S9**)

Genes (11): NCAM2, NCKAP5, MVB12B, MTOR, NEO1, MYO16, MYH8, NAALADL2, NARS2, MYO1G, NDUFAF2
Column: ab-22-0432-Supplementary-Table-9.pdf-116-MTOR
Caption: for BD (Fst>0.24, θπ<0.35), ZK (Fst>0.15, θπ<0.50), GY (Fst>0.14, θπ<0.54), and OL (Fst>0.16, θπ<0.49) (**Supplementary Table S9**)

Genes (15): NIPAL2, NFIL3, NLK, NKX6-1, NPAS3, NHS, NETO1, NFIB, NKAIN3, NOL4, NR3C2, NOS1, NIPBL, NKX2-6, NMU
Column: ab-22-0432-Supplementary-Table-9.pdf-117-NEO1
Caption: for BD (Fst>0.24, θπ<0.35), ZK (Fst>0.15, θπ<0.50), GY (Fst>0.14, θπ<0.54), and OL (Fst>0.16, θπ<0.49) (**Supplementary Table S9**)

Genes (9): HORMAD2, HERC1, HMGA2, HDAC9, HPRT1, HPS3, HLCS, HM13, HCN1
Column: ab-22-0432-Supplementary-Table-9.pdf-118-HPS3
Caption: for BD (Fst>0.24, θπ<0.35), ZK (Fst>0.15, θπ<0.50), GY (Fst>0.14, θπ<0.54), and OL (Fst>0.16, θπ<0.49) (**Supplementary Table S9**)

Genes (9): NTRK2, OPCML, OSBPL10, NRCAM, NRDE2, NSDHL, NRXN1, NUAK1, NRP2
Column: ab-22-0432-Supplementary-Table-9.pdf-118-NRCAM
Caption: for BD (Fst>0.24, θπ<0.35), ZK (Fst>0.15, θπ<0.50), GY (Fst>0.14, θπ<0.54), and OL (Fst>0.16, θπ<0.49) (**Supplementary Table S9**)

Genes (15): OSBPL1A, PDE3A, PBX1, PARP16, PCLAF, PDCD1LG2, PAG1, PCSK6, PCDH7, OXSR1, PAK3, PDE4B, PCDH15, PAPSS1, PCDH17
Column: ab-22-0432-Supplementary-Table-9.pdf-119-OSBPL10
Caption: for BD (Fst>0.24, θπ<0.35), ZK (Fst>0.15, θπ<0.50), GY (Fst>0.14, θπ<0.54), and OL (Fst>0.16, θπ<0.49) (**Supplementary Table S9**)

Genes (9): PDGFB, PHACTR2, PDGFC, PGK2, PDE7B, PHEX, PEMT, PDZRN3, PDE4B
Column: ab-22-0432-Supplementary-Table-9.pdf-120-PDE4B
Caption: for BD (Fst>0.24, θπ<0.35), ZK (Fst>0.15, θπ<0.50), GY (Fst>0.14, θπ<0.54), and OL (Fst>0.16, θπ<0.49) (**Supplementary Table S9**)

Genes (10): PICALM, PHKA1, PKP2, PILRA, PIK3CA, PIK3CG, PIGU, PID1, PLA2G2D, PIK3C2G
Column: ab-22-0432-Supplementary-Table-9.pdf-121-PHEX
Caption: for BD (Fst>0.24, θπ<0.35), ZK (Fst>0.15, θπ<0.50), GY (Fst>0.14, θπ<0.54), and OL (Fst>0.16, θπ<0.49) (**Supplementary Table S9**)

Genes (7): PLEKHD1, PMS1, PLXNA2, PMP22, PLCB1, PLOD2, PLGRKT
Column: ab-22-0432-Supplementary-Table-9.pdf-122-PLBD1
Caption: for BD (Fst>0.24, θπ<0.35), ZK (Fst>0.15, θπ<0.50), GY (Fst>0.14, θπ<0.54), and OL (Fst>0.16, θπ<0.49) (**Supplementary Table S9**)

Genes (8): PPP6R2, PRDM6, PPP1R8, PRDM1, PMS1, PPP2R3A, PRDM14, PRKCE
Column: ab-22-0432-Supplementary-Table-9.pdf-123-PMS1
Caption: for BD (Fst>0.24, θπ<0.35), ZK (Fst>0.15, θπ<0.50), GY (Fst>0.14, θπ<0.54), and OL (Fst>0.16, θπ<0.49) (**Supplementary Table S9**)

Genes (6): PTER, PRKN, PRKCE, PRKG1, PRXL2C, PSMA8
Column: ab-22-0432-Supplementary-Table-9.pdf-124-PRKCE
Caption: for BD (Fst>0.24, θπ<0.35), ZK (Fst>0.15, θπ<0.50), GY (Fst>0.14, θπ<0.54), and OL (Fst>0.16, θπ<0.49) (**Supplementary Table S9**)

Genes (8): FAM227B, FA2H, ATOSA, FAM219A, HYCC1, FAM107A, FAM13A, FAM120A
Column: ab-22-0432-Supplementary-Table-9.pdf-125-FAM227B_FGF7
Caption: for BD (Fst>0.24, θπ<0.35), ZK (Fst>0.15, θπ<0.50), GY (Fst>0.14, θπ<0.54), and OL (Fst>0.16, θπ<0.49) (**Supplementary Table S9**)

Genes (14): RALGPS1, PTPA, PTPRD, QSER1, RBFOX1, RAD50, PTGFR, PTPN21, RBBP6, RBBP8, RASSF4, PTPRG, RARB, RAB11FIP4
Column: ab-22-0432-Supplementary-Table-9.pdf-125-PTER
Caption: for BD (Fst>0.24, θπ<0.35), ZK (Fst>0.15, θπ<0.50), GY (Fst>0.14, θπ<0.54), and OL (Fst>0.16, θπ<0.49) (**Supplementary Table S9**)

Genes (12): EVI5, EXPH5, EXOC4, EPS8L3, ERBIN, ERG, ERC2, ETAA1, F13A1, EVL, EPHB4, ESRRB
Column: ab-22-0432-Supplementary-Table-9.pdf-126-F13A1
Caption: for BD (Fst>0.24, θπ<0.35), ZK (Fst>0.15, θπ<0.50), GY (Fst>0.14, θπ<0.54), and OL (Fst>0.16, θπ<0.49) (**Supplementary Table S9**)

Genes (12): RHOBTB3, RBM41, RIMS2, RGS7, RNF10, RNF111, RND3, RIN2, REEP3, RBFOX1, RBFOX3, RBMS3
Column: ab-22-0432-Supplementary-Table-9.pdf-126-RBFOX1
Caption: for BD (Fst>0.24, θπ<0.35), ZK (Fst>0.15, θπ<0.50), GY (Fst>0.14, θπ<0.54), and OL (Fst>0.16, θπ<0.49) (**Supplementary Table S9**)

Genes (8): RNF111, ROBO1, ROBO2, RNF38, RNF19B, RNGTT, RORA, RPH3A
Column: ab-22-0432-Supplementary-Table-9.pdf-127-RNF111
Caption: for BD (Fst>0.24, θπ<0.35), ZK (Fst>0.15, θπ<0.50), GY (Fst>0.14, θπ<0.54), and OL (Fst>0.16, θπ<0.49) (**Supplementary Table S9**)

Genes (18): RPS6KA5, RTF2, SALL2, SCAF8, SDK2, RRAGD, SAMD4A, SCAPER, RTL5, S1PR1, RPS4X, RSF1, RPS6KA3, RPS6KA2, SCAF11, RPH3A, SCAF4, SEMA3C
Column: ab-22-0432-Supplementary-Table-9.pdf-128-RPH3A
Caption: for BD (Fst>0.24, θπ<0.35), ZK (Fst>0.15, θπ<0.50), GY (Fst>0.14, θπ<0.54), and OL (Fst>0.16, θπ<0.49) (**Supplementary Table S9**)

Genes (10): SHC3, SGCD, SHISA9, SKAP2, SH3PXD2B, SIAH3, SGIP1, SFT2D1, SHISA6, SEMA6D
Column: ab-22-0432-Supplementary-Table-9.pdf-129-SEMA3C
Caption: for BD (Fst>0.24, θπ<0.35), ZK (Fst>0.15, θπ<0.50), GY (Fst>0.14, θπ<0.54), and OL (Fst>0.16, θπ<0.49) (**Supplementary Table S9**)

Genes (8): DNM1, DMXL1, DNTTIP2, DNAI1, DNAH3, DOCK8, DNAH9, DNAH14
Column: ab-22-0432-Supplementary-Table-9.pdf-130-DOCK8
Caption: for BD (Fst>0.24, θπ<0.35), ZK (Fst>0.15, θπ<0.50), GY (Fst>0.14, θπ<0.54), and OL (Fst>0.16, θπ<0.49) (**Supplementary Table S9**)

Genes (14): SLC19A1, SLC26A7, SLC33A1, SLC35F2, SLC10A6, SLC22A5, SLC25A26, SLC19A3, SLC4A10, SLC2A3, SLC26A9, SLC39A12, SLC25A32, SLC22A4
Column: ab-22-0432-Supplementary-Table-9.pdf-130-SLA_TG
Caption: for BD (Fst>0.24, θπ<0.35), ZK (Fst>0.15, θπ<0.50), GY (Fst>0.14, θπ<0.54), and OL (Fst>0.16, θπ<0.49) (**Supplementary Table S9**)

Genes (15): SLC9A9, SLTM, SLC7A11, SLITRK6, SNTG2, SMCO4, SMC1A, SOHLH2, SNRPC, SLIT2, SMAD3, SORCS1, SLCO1A2, SMOC1, SMARCA1
Column: ab-22-0432-Supplementary-Table-9.pdf-131-SLC6A18_TERT
Caption: for BD (Fst>0.24, θπ<0.35), ZK (Fst>0.15, θπ<0.50), GY (Fst>0.14, θπ<0.54), and OL (Fst>0.16, θπ<0.49) (**Supplementary Table S9**)

Genes (18): SSC4D, STARD13, SPATA7, ST8SIA5, STXBP5, STOX2, STUM, STK24, SPECC1, ST18, STK4, SRC, SPESP1, SPOCK1, SOX5, SOS1, SPECC1L, SRSF3
Column: ab-22-0432-Supplementary-Table-9.pdf-132-SOS1
Caption: for BD (Fst>0.24, θπ<0.35), ZK (Fst>0.15, θπ<0.50), GY (Fst>0.14, θπ<0.54), and OL (Fst>0.16, θπ<0.49) (**Supplementary Table S9**)

Genes (10): TAFA5, TAF4, SV2A, SV2B, SVOPL, SYT1, SULT1E1, SUGCT, TAF4B, STXBP5
Column: ab-22-0432-Supplementary-Table-9.pdf-133-STXBP5
Caption: for BD (Fst>0.24, θπ<0.35), ZK (Fst>0.15, θπ<0.50), GY (Fst>0.14, θπ<0.54), and OL (Fst>0.16, θπ<0.49) (**Supplementary Table S9**)

Genes (12): TENM1, TDRD3, TECRL, TERT, TBX18, TECPR1, TEX11, TATDN2, TAS2R9, TBC1D12, TENT4A, TCAF2
Column: ab-22-0432-Supplementary-Table-9.pdf-134-TAS2R7_TAS2R
Caption: for BD (Fst>0.24, θπ<0.35), ZK (Fst>0.15, θπ<0.50), GY (Fst>0.14, θπ<0.54), and OL (Fst>0.16, θπ<0.49) (**Supplementary Table S9**)

Genes (10): TGIF1, TLN2, TMCC1, THSD7B, TFCP2L1, TMC5, TM2D1, TG, TFPI, TFF1
Column: ab-22-0432-Supplementary-Table-9.pdf-135-TFCP2L1
Caption: for BD (Fst>0.24, θπ<0.35), ZK (Fst>0.15, θπ<0.50), GY (Fst>0.14, θπ<0.54), and OL (Fst>0.16, θπ<0.49) (**Supplementary Table S9**)

Genes (12): TMLHE, TPD52L3, TMEM26, TMPRSS2, TMTC4, TOX3, TMCC3, TMCC1, TMOD3, TOM1L2, TNR, TP63
Column: ab-22-0432-Supplementary-Table-9.pdf-136-TMCC1
Caption: for BD (Fst>0.24, θπ<0.35), ZK (Fst>0.15, θπ<0.50), GY (Fst>0.14, θπ<0.54), and OL (Fst>0.16, θπ<0.49) (**Supplementary Table S9**)

Genes (10): TSPAN12, TSC22D3, TRPM1, TTC13, TRIM2, TRPC5, TPK1, TRMT9B, TRABD2B, TSC22D1
Column: ab-22-0432-Supplementary-Table-9.pdf-137-TPD52L3
Caption: for BD (Fst>0.24, θπ<0.35), ZK (Fst>0.15, θπ<0.50), GY (Fst>0.14, θπ<0.54), and OL (Fst>0.16, θπ<0.49) (**Supplementary Table S9**)

Genes (9): TTK, UIMC1, BLTP3A, UBXN4, UGGT1, TUSC3, TTC13, TTLL8, UCK2
Column: ab-22-0432-Supplementary-Table-9.pdf-138-TTC13
Caption: for BD (Fst>0.24, θπ<0.35), ZK (Fst>0.15, θπ<0.50), GY (Fst>0.14, θπ<0.54), and OL (Fst>0.16, θπ<0.49) (**Supplementary Table S9**)

Genes (7): USP25, UNC5C, USH2A, USP9X, UNC13B, ULK4, USP14
Column: ab-22-0432-Supplementary-Table-9.pdf-139-ULK4
Caption: for BD (Fst>0.24, θπ<0.35), ZK (Fst>0.15, θπ<0.50), GY (Fst>0.14, θπ<0.54), and OL (Fst>0.16, θπ<0.49) (**Supplementary Table S9**)

Genes (12): UXS1, VPS41, WDTC1, WDFY2, VPS33B, VIPR1, WDR44, VTI1A, VCPKMT, VOPP1, WASHC3, WHAMM
Column: ab-22-0432-Supplementary-Table-9.pdf-140-USP9X
Caption: for BD (Fst>0.24, θπ<0.35), ZK (Fst>0.15, θπ<0.50), GY (Fst>0.14, θπ<0.54), and OL (Fst>0.16, θπ<0.49) (**Supplementary Table S9**)

Genes (13): ZNF157, WNT7B, XRCC2, WNK1, ZFYVE9, ZBTB49, YIPF4, WWOX, WRNIP1, XXYLT1, ZNF277, ZHX2, XPO7
Column: ab-22-0432-Supplementary-Table-9.pdf-141-WNK1
Caption: for BD (Fst>0.24, θπ<0.35), ZK (Fst>0.15, θπ<0.50), GY (Fst>0.14, θπ<0.54), and OL (Fst>0.16, θπ<0.49) (**Supplementary Table S9**)

Paper: PMC10330983 (part 3 of 6)
